Paper: PMC8652287
Gene lists read by software from the paper's tables and supplementary files (Rummagene). Names were converted to human gene symbols, whatever the organism studied; row order is not kept.

Column: fonc-11-718636.nxml--Target
Caption: types, such as brain, lung, pancreas, colorectal, breast, oral, cervical, prostate, and liver ( **Table 2**)  Potential molecular targets to enhance radiosensitivity of cancer cells53BP1AKTAPE1Artemisβ1 integrinβ-cateninBRG1CatalaseCHOP (C/EBP homologous protein)CUX1CXCL1DNA-PKcsEGFREPOR (Erythropoietin Receptor)FHITGADD45αGAP-43G0S2 (G0/G1 Switch 2)GRP78GSK-3βHDACHDAC6JNK (c-Jun N-terminal kinase)KDMs containing a Jumomji C (JmjC) domainKLC4Ku70LIG4LOXL2MGMTMnSODMSI1NFBD1OGG1P53PARP-1PDK1PERKPI3k/mTORPNKP (Polynucleotide Kinase 3’-Phosphatase)Pol βRad51RPA1SHP1SOCSTGF-β receptorTopo II α (DNA Topoisomerase II α)WISP1WntT7
Genes (26): AKT1 RPA1 PDK1 HSPA5 MSI1 EGFR KLC4 PRKDC OGG1 TP53 MDC1 HDAC9 CXCL1 GAP43 HDAC6 CUX1 CCN4 SMARCA4 LOXL2 FHIT PARP1 MGMT APEX1 LIG4 EIF2AK3 CISH
